Gene lists read by software from the paper's tables and supplementary files (Rummagene). Names were converted to human gene symbols, whatever the organism studied; row order is not kept.

Genes (10): AKR1B1 COL18A1 COL1A1 COL1A2 ECI1 KRT19 PGRMC2 PPP1CA RPS9 SSBP1
Column: vdac186.nxml--Symbol
Caption: relationship (adjusted R2 = 0.69). Other proteins of associated with LMF are highlighted in **Table 1**  Proteins associated with leptomeningeal failure revealed by proteomic analysis of 39 patients with resected brain metastasesCOL1A1COL1A2AKR1B1KRT19COL18A1RPS9PGRMC2SSBP1PPP1CAECI1

Paper: PMC9918843
